Paper: PMC9234763 (part 2 of 2)
Gene lists read by software from the paper's tables and supplementary files (Rummagene). Names were converted to human gene symbols, whatever the organism studied; row order is not kept.

Column: vdac084_suppl_supplementary_table_s4.xlsx-HypomethylatedProm_NF2alt_vs_D-ensembl
Caption: >91% of targets per sample had at least 80× coverage (Supplementary Tables 3 and **4**)  Click here for additional data file
Genes (234): KHDRBS3, ZNF454, IER5, ARMCX2, LGALS3BP, ATP5F1A, BCORL1, OTUD5, CYSLTR1, TXLNG, NPDC1, PCDHB2, GIMAP7, ME2, GZMB, ARHGAP20, PYCARD, PRKAR2A, IL32, GNB1, LMAN2L, KCTD4, FARSA, ESPNL, GPC4, PDCD1, MBOAT4, SLC6A12, TM4SF18, GALM, PERP, HEATR6, METTL26, MORC4, NLRP4, LUC7L, CACNA1F, ITLN1, GPRASP3, BACH1, TIMCC, KREMEN1, AARS2, ANKRD46, P2RY13, PCDHB1, CLCN5, EFNB1, KIF5B, CHURC1-FNTB, HLA-DMB, OVCH2, ASL, NSDHL, CETN2, LCE3A, ZBP1, SLC25A5, NARS1, CDPF1, OTUB1, ZWILCH, OSGIN2, AKAP8L, MVP, FFAR1, GGA2, GRIPAP1, OASL, BMP4, PIWIL2, CNBD2, EDNRA, ARHGAP30, CCDC160, PSMD6, SLC25A11, PRSS57, BGLAP, MTURN, NEURL3, PRR23C, GGA3, CLIC2, TP53INP1, CD1C, NAPG, MRFAP1, DOCK11, TCEAL8, YIF1A, CLIC3, AR, TCEAL1, GLUD2, MAGED2, ASXL1, TEAD1, C6orf62, UBA2, RBPMS, ZFP36, MED12, WFIKKN2, SEMA4F, IRF1, GBP3, FXN, ZG16B, MCRIP2, FCRL1, HTATSF1, C10orf88, AP2A2, FMO5, SNRPN, ANO2, TP53INP2, HAUS1, ZNF721, ACAP1, SPIN2B, HPGD, DIP2B, CHURC1, OSR1, CCNC, IFI30, RBMS2, CRBN, PDE7A, KLHL10, TPD52, C19orf47, ANXA3, IL19, CNTN4, TESPA1, SDHAF4, SAPCD1, WDR27, PF4V1, APOL1, TJAP1, MAMSTR, ADAM12, PDAP1, OR6B2, ENG, MTAP, ATG14, NT5C3B, MAPK8IP3, ARHGAP36, ZFPL1, CD79A, PCDHB12, LPAR5, NKRF, PATJ, MCC, STING1, AIRE, CAPN6, ZNF853, HOXD4, CHD1L, DMD, TIMP1, IFI35, LDLRAD4, NOP56, CCL8, PCDHA1, MC3R, LINGO4, FOXO1, VSIR, SCGB2A2, PLD3, PSTK, NLRP11, C1QC, RAB20, STAT5A, MBNL2, ELMO3, PFKFB1, RBM3, KRTAP5-4, HROB, CCDC22, GAPT, CDCA5, COQ3, PIGG, MLLT11, WWP1, CNPY3, TBC1D25, NT5C2, VPREB1, TCL1B, SMIM10, PAPOLG, BUD31, RRS1, NUP58, MYL2, RTL8B, C6orf120, RNF139, PTTG1IP, SLC23A3, CAVIN2, PAX1, SLC35E1, ZNF366, MAS1L, FGL2, CXorf65, RBBP7, SLC66A3, PACSIN1, MXRA8, TGIF1, MRPS7, RTKN, GABRA3, TSTD1, TRAIP, RNF167, HINFP, RAB40C

Column: vdac084_suppl_supplementary_table_s4.xlsx-HypomethylatedProm_NF2alt_vs_D-gene
Caption: >91% of targets per sample had at least 80× coverage (Supplementary Tables 3 and **4**)  Click here for additional data file
Genes (235): GAPT, GBP3, NLRP11, CRBN, MRPS7, PSTK, MCRIP2, CDPF1, WWP1, SCGB2A2, ASL, MBOAT4, CXorf65, CCDC22, KCTD4, METTL26, TSTD1, GPC4, IL32, RTL8B, FARSA, ZFPL1, TXLNG, RAB40C, GGA2, RNF167, HPGD, FXN, WFIKKN2, ARHGAP30, PF4V1, CCNC, RTKN, OTUD5, ESPNL, CLCN5, ZNF454, PERP, BGLAP, SPIN2B, CCL8, IRF1, ENG, ADAM12, NUP58, CLIC3, OASL, PTTG1IP, C19orf47, CHURC1-FNTB, OTUB1, ANKRD46, PSMD6, AARS2, GNB1, LUC7L, CD1C, KRTAP5-4, SLC25A5, HROB, C6orf120, CACNA1F, DMD, NPDC1, TCEAL1, KLHL10, AR, CHD1L, GALM, IL19, TM4SF18, FFAR1, MYL2, RAB20, HAUS1, AKAP8L, RBM3, SAPCD1, NSDHL, BUD31, SDHAF4, SEMA4F, HLA-DMB, NT5C2, EDNRA, GGA3, PLD3, PFKFB1, BUB1B-PAK6, ZG16B, MCC, SLC66A3, ARHGAP20, PACSIN1, EFNB1, PCDHB1, NT5C3B, PCDHB12, IFI30, MC3R, MED12, ACAP1, TJAP1, MXRA8, FOXO1, CD79A, CAPN6, RBPMS, PAX1, PATJ, MRFAP1, NARS1, NKRF, TEAD1, LMAN2L, SLC23A3, C10orf88, MORC4, TIMCC, STAT5A, SMIM10, TPD52, HTATSF1, OSR1, CYSLTR1, MAS1L, PAPOLG, FMO5, MAPK8IP3, CAVIN2, CNBD2, STING1, DOCK11, RBBP7, CETN2, TBC1D25, WDR27, ZWILCH, TESPA1, ANXA3, HOXD4, BACH1, MVP, PCDHA1, LCE3A, NOP56, MAMSTR, HEATR6, PRR23C, ITLN1, NAPG, TP53INP1, VSIR, LPAR5, COQ3, SLC6A12, MLLT11, FGL2, UBA2, RNF139, KHDRBS3, HINFP, BCORL1, PCDHB2, MTURN, PIWIL2, PRSS57, CDCA5, SNRPN, ARHGAP36, ZNF366, ZFP36, GABRA3, P2RY13, C6orf62, AIRE, SLC25A11, OSGIN2, ATP5F1A, GIMAP7, GLUD2, TRAIP, CLIC2, MAGED2, LINGO4, BMP4, GRIPAP1, PDE7A, ZBP1, APOL1, KREMEN1, ASXL1, ZNF853, RBMS2, TP53INP2, ATG14, KIF5B, CNPY3, PDAP1, PYCARD, PIGG, ME2, CHURC1, PDCD1, SLC35E1, NLRP4, TIMP1, RRS1, ELMO3, FCRL1, ARMCX2, OVCH2, ZNF721, CCDC160, OR6B2, DIP2B, NEURL3, IFI35, TCEAL8, TGIF1, GPRASP3, GZMB, C1QC, MTAP, PRKAR2A, YIF1A, LGALS3BP, CNTN4, TCL1B, VPREB1, MBNL2, ANO2, AP2A2, IER5, LDLRAD4

Column: vdac084_suppl_supplementary_table_s4.xlsx-HypermethylatedProm_NF2wt_vs_D-ensembl
Caption: >91% of targets per sample had at least 80× coverage (Supplementary Tables 3 and **4**)  Click here for additional data file
Genes (751): EMP3, H2AC11, ANKRD6, OLIG3, MAP7, FAM167B, ENG, RASD1, CMTM3, NFE2L3, C11orf91, H1-0, SOX1, TMEM71, HTR3B, SNX5, IMPA2, SLC36A2, TK2, NFAM1, HOXD12, INAFM1, GFPT2, AGMAT, FBXL4, ITGA9, EIF4E3, CSNK1E, GRHL2, PPP1R18, MACF1, CYP4F8, MAOB, GPT2, PPP1R16B, PROCA1, CHST9, GOLT1A, KCNIP3, DENND1C, PSMA1, MMP9, MEGF11, PCDHA13, SLCO3A1, CAPG, SDC3, TSPYL5, CCDC136, PCYT2, AP2A2, SLC12A8, POLR3D, AMN, TRPV4, FAM149A, SLC17A9, THEMIS2, LPP, NKAIN3, HEYL, DIRAS1, TP53I11, CDC14B, GRB10, OCA2, MXD4, TMEM168, MYLK, SEL1L3, ZNF318, MEIS3, STMND1, CD34, SEMA7A, MMP23B, NANS, SLC44A1, UAP1L1, TMBIM6, NXPE3, KAT8, GREB1L, GJA3, ATP2B4, MALL, SLC10A4, RHBG, GNG4, MUC17, SEC14L4, AIG1, PRDM13, TNS3, KL, SLIT3, SERPINA12, SLC16A11, MCIDAS, AGRP, MBP, SLC4A11, GDF1, S100A5, NTF4, ZNF598, COCH, IER3, HAGHL, TSPO, PAQR3, CFAP54, ILKAP, ARSD, PLEK2, CALCB, RIOX1, CFAP97D2, CEP135, ONECUT1, PRR7, COMT, SNN, ETNK2, RGS10, DES, GYPC, H4C9, NIN, PARVA, C1QTNF3, KLK13, SOX8, NEURL1B, CENPX, KAZALD1, RORB, CCR1, CCDC158, MMP11, ERLIN2, STXBP3, SLC35E4, CDH12, MAN1B1, ISL2, CACNA1G, LYPD1, RNF227, VSX2, RNF175, SLC17A5, DHX40, B3GNT7, CUL9, NAPEPLD, FOXA3, GRK5, DOCK3, PNMA2, CRMP1, MYCL, PPOX, MAP3K21, SHISAL2A, PRDM1, ITGB3BP, CYP1A1, GUCY2D, CD38, TXNDC11, CDHR1, GDI2, OTX1, P4HA3, KRT15, PRR36, SPTBN4, SQLE, SPON1, PRIMA1, TPCN2, SHISA8, VWA1, GPR25, HOXA7, KLHL42, SLC25A25, CALHM6, PEAK1, FRAT1, MED13L, ADARB1, ZNF395, PDIA5, SLC22A17, FBLN1, GLIS2, MLLT6, IRF5, NEFM, GLRA1, PCDHGA4, S100A10, MCOLN3, REST, SLC7A14, CLMN, LYN, SMIM43, MAP3K10, ZCCHC14, C1QL1, CCL2, STXBP5L, ST8SIA4, HMG20A, CCNT1, BBC3, NXNL2, NANOS1, ABCC1, ZNF638, SHROOM2, ITGA11, CACNA2D2, POPDC3, VPS37B, SLC18A2, PRR18, DALRD3, IFI44L, MEIOC, MCOLN1, DRAXIN, C1QTNF12, JARID2, CCT3, RBPJL, LIMK1, CLIC6, DUOX1, NEURL1, LDLRAD2, GPR156, FUOM, JMJD6, MAST3, RIPK3, NHERF2, RASSF10, ZMYND15, BHMT, RHBDF1, IQSEC1, SLC12A1, LIMD2, LAMTOR4, TRPC4, QDPR, SOX18, MTRR, PDZD2, TBX20, AFAP1L2, SMOC2, COG2, CRACDL, TM6SF1, CLSTN1, GNG13, GALNT17, C16orf86, NT5DC3, TDRD10, PHF12, FAM169A, UGT8, ANGPT1, S1PR3, CR2, FAM171A1, ANKH, CBLN3, DMRTA2, EPOR, C22orf15, IL12RB2, ZNF836, TBX6, IFNGR2, MMD, RSPH9, EBF4, RYR2, FOSL1, TMEM154, TTYH2, OSMR, NCCRP1, GPC1, HOXA1, FAIM, FOXE1, GLI3, ZNF319, LOC128125814, ZNF641, C2CD4D, PPP1R14A, PAX3, SYMPK, CARTPT, NPW, KCNB2, ODAD1, CTXN2, CHD6, ICAM1, NAAA, ALX1, HOXA11, LOXL3, TRIM67, HOXB8, RAB31, TCEA2, TWIST2, ARRDC2, BRF1, DMBT1, KRT19, BLVRB, OSBPL1A, HSD17B14, PCDHA7, PRSS27, SLC26A8, AKR7L, TMCC1, B3GALNT1, SPIB, SLC35C1, PCP4L1, PIK3AP1, ABCF3, LRRK1, IGFL4, SERTM1, ABRACL, P2RX7, TNFRSF10A, CD93, USP47, MATN4, TBXA2R, HAPLN4, MAD2L2, PRRG4, STAG3, TMDD1, KAZN, SLC45A4, MCRIP1, STXBP2, CASKIN1, F2RL2, SCRT2, EPHX4, KY, ILDR1, PDGFRA, ADCYAP1R1, RNASE1, CCDC134, GJA5, FAM78A, DPYS, MCTP2, FXYD6-FXYD2, TMT1B, VMO1, RASA3, LTB, TPPP2, SPINT1, RCBTB2, SLC4A10, HSP90AB1, SYNDIG1L, CNTFR, PRR16, RFTN1, ZNF362, PLK1, RNF122, TENM3, PYY, FBLL1, G0S2, GADL1, SLC38A4, GALP, COL11A2, RNF208, TAC1, GPLD1, SLC17A3, LYST, BOLA3, SHISA6, CIMIP1, PGM1, GPRIN3, NR4A1, CCDC181, GNPDA1, USP6NL, LRP5, POLD2, PIGX, SHE, LBX2, LRCH1, SLC26A5, SLA2, NRROS, MYO5B, WNT10A, ADGRL4, TRAPPC9, ZC3H12A, LRRC32, ALDH1L2, DHRS12, GAREM1, DMTN, NEIL1, BIRC2, GDF10, ST14, RPL22, ADAM11, UBALD1, GAL, SEMA6A, SHISA4, DUOXA1, IGFBP7, ELAVL4, TTI2, VAMP5, PDCD5, CPXM1, PREX1, TMEM220, SCARF1, NDFIP1, PHAX, ALDOC, PRSS12, GPR62, MAJIN, SH3RF3, AOC2, DPYSL2, CXCL6, WT1, SLC15A3, RNF180, IGDCC4, GCM2, HR, ALPK3, SPDEF, PDZK1IP1, BSX, ADNP2, TAF5L, KSR2, DRGX, CERS1, CMKLR1, CD58, THSD7A, CIMAP1B, KIF3A, HLA-E, ITPRIP, MGME1, MXD3, CHRNB1, IFI30, HLA-G, FAM131B, CLINT1, KCNG3, SEMA3G, PLXNB2, PITPNM3, MOXD1, RFESD, ALDH5A1, NTRK1, HPS3, BATF2, AMIGO2, FXYD6, GPC2, TBX2, CRHR1, PRR29, PRKCZ, STK32B, PLLP, HCK, ANKRD13B, SLC22A16, AXIN2, MAP10, REX1BD, PRSS36, TIPE1, BCL6B, SVBP, GALNT10, C2CD2, ADAM32, SACK1G, RAC2, PLPP4, YBX2, XKR4, SMIM20, FAM89B, CHST12, IL17RB, COXFA4L2, BMAL2, IKZF3, PPARA, CCDC78, FBLN7, H2BC11, CBFA2T3, RPS15, THAP3, EPHA1, FZD5, INPP5A, SLC25A10, SLC6A5, EDN3, SERPINB6, ECT2L, CDX2, IL2RB, SAMD14, FNDC7, ATP1A3, CDKN1C, MAL, ADCY3, MEOX1, CLDN7, MAPK4, FAM131C, SYNE1, PRDM6, SRPX2, FZD10, PDE8B, MFGE8, PCCB, SEC14L2, TMT1A, CXCL16, CHCHD10, ADAM15, CAMK2N2, MBD6, RRAGD, GON4L, DAW1, CPNE5, SCAF4, KCNJ8, SHOX2, SHF, SOD1, CCR4, ATP6V0D1, BNIP3, PHF11, LRRC45, IRAK3, SPMIP5, PDE3B, RASAL3, STK32C, CHDH, ESX1, MTA3, TNFRSF10C, NFATC3, KLF14, TCF15, LORICRIN, MYEF2, TBXT, URB2, LAMA3, DSG2, C17orf107, SOX17, EBF3, TMEM158, ZNF233, GPRIN2, PI4K2B, KCNS2, OSR2, SH2D6, NDUFAF3, PRDM14, DUSP1, HOXC6, LAD1, BCR, GAS7, CCDC92B, ARID3A, NRIP3, CYRIA, C2orf72, EFNA2, SYT11, DUSP26, GPR143, ITPRIPL2, CBX4, METTL23, PROP1, GSDME, TMEM98, HTR6, CAMKV, DBX1, DGCR6, KHNYN, SLC15A4, EVX2, ENKD1, SIK3, ADAM8, GFI1, CFAP90, CBX7, GLIS1, MLNR, ZFP42, TMPRSS12, JAZF1, IL12RB1, STUM, CFAP74, RAMACL, SLC6A4, DRD1, DOCK2, HLA-DMB, GNG8, SLC26A4, FLOT1, MACC1, RACGAP1, CREB3L3, TYMP, PLEKHO2, DKK2, COL26A1, EVC2, MKLN1, CDKN1A, ECH1, HPDL, CD83, MNT, TXNRD2, SALL4, FHIP1A, CKLF, TMEM54, WIPF3, YPEL2, UCK1, GNA13, FRMD5, PTER, SCRN1, NMD3, NABP1, LPCAT2, SDR42E1, PCED1B, TMEM273, KDM2A, RHEB, LRATD2, NAIF1, ABCG8, JDP2, DKK4, EIF2D, C12orf56, NAGS, ERMAP, CACNA2D3, MT2A, PRTN3, ELOVL2, SERPINE2, ZNF860, LMF1, BNC1, PAX8, GDF3, SDC4, NCOA6, ADM2, MYBPC2, TLCD3A, DYNLT5, CIMIP2C, CIMIP4, BRSK2, CENPV, DMKN, L1TD1, GPR27, TNIP1, MYL3, RFFL, KRT80, GLRX, CKLF-CMTM1, CHST14, SLC43A3, VPS13A, CHRNA5, GSG1

Column: vdac084_suppl_supplementary_table_s4.xlsx-HypermethylatedProm_NF2wt_vs_D-gene
Caption: >91% of targets per sample had at least 80× coverage (Supplementary Tables 3 and **4**)  Click here for additional data file
Genes (748): MMP23B, KAZN, PCED1B, DHRS12, MYLK, WNT10A, C2CD4D, TBX6, CUL9, SLC7A14, EVC2, RSPH9, METTL23, MCTP2, NXPE3, PPP1R18, GPLD1, BMAL2, MAP7, AP2A2, BBC3, RHEB, TMEM154, SEC14L2, FAM131B, DRAXIN, MED13L, PREX1, FRAT1, DOCK2, AMIGO2, RFTN1, LRRK1, CRMP1, PLEK2, SLC35E4, PDZD2, DUSP1, LAMTOR4, SLC10A4, STAG3, CYRIA, ZNF641, RNF180, AMN, PCYT2, KCNJ8, CXCL6, TSPO, RNF227, KRT80, RNASE1, CACNA2D2, FZD10, SLC36A2, ABCC1, GLI3, ADCYAP1R1, DMRTA2, NT5DC3, INPP5A, RFFL, NAGS, CD58, PNMA2, HLA-DMB, MEIOC, HSP90AB1, HCK, VPS37B, MAST3, PDE3B, C17orf107, TMT1B, MYL3, ILKAP, TRAPPC9, STUM, CREB3L3, CD38, MYEF2, BSX, TMEM54, CCR4, MBP, MXD4, PDIA5, NCCRP1, HOXC6, MEIS3, PRR29, DPYSL2, CDC14B, ADCY3, TMT1A, SPDEF, KAT8, PRR7, SLC26A5, GPRIN3, ZNF319, ZNF598, FBLN1, GRHL2, SERTM1, CR2, MCOLN1, GLRX, MXD3, KY, SERPINE2, NDFIP1, TMEM168, CLMN, SYNE1, ZNF318, HTR6, ARSD, RNF208, NRIP3, ANKRD6, ANGPT1, SLC17A3, MLNR, PAQR3, LAMA3, CFAP97D2, ZNF362, LIMK1, GPR25, TPPP2, NPW, LOXL3, FAM131C, SIK3, S100A5, NXNL2, PDGFRA, PI4K2B, CALCB, ALDH1L2, IFNGR2, CCNT1, GON4L, GRK5, CFAP90, ZNF395, UCK1, LMF1, SLC22A16, UGT8, BNIP3, HMG20A, TMEM220, ETNK2, PYY, CLINT1, LPP, CDH12, IRF5, SYMPK, ONECUT1, NTRK1, CBFA2T3, ITGA11, OCA2, GJA5, PPARA, ADM2, SCARF1, ZNF638, EVX2, STMND1, NIN, CDX2, SH2D6, KCNG3, SOX18, FNDC7, PRR16, SLC12A8, CFAP74, RCBTB2, LAD1, ELAVL4, DBX1, KCNB2, ELOVL2, SLA2, CHST9, TBX2, PPOX, CMKLR1, CHRNB1, SYT11, DHX40, COL26A1, ADARB1, TMCC1, USP47, LIMD2, CHCHD10, SNN, IMPA2, CIMIP1, SLIT3, SPTBN4, EBF4, ARID3A, DKK2, TNFRSF10A, CTXN2, HPDL, GALNT17, ZNF860, KAZALD1, PLXNB2, GALP, TENM3, GPT2, PRSS12, NHERF2, SACK1G, MCIDAS, TXNDC11, VWA1, CENPV, TTI2, ESX1, ATP6V0D1, VPS13A, SLC43A3, ABCF3, MEOX1, CKLF, SLC16A11, CCL2, OTX1, DIRAS1, THEMIS2, KSR2, ANKH, GNG13, TRPV4, BLVRB, IL12RB1, CIMAP1B, KRT19, SMOC2, CLSTN1, IFI44L, RNF122, FXYD6, PCDHA13, PRR18, EPHA1, GSDME, IGFL4, TMEM158, SHF, SPIB, GSG1, VSX2, UBALD1, SHOX2, EPHX4, TK2, HSD17B14, SEMA3G, ABCG8, AKR7L, OSMR, CHD6, FOSL1, CRHR1, TBXT, CIMIP4, LBX2, RASD1, PTER, CCDC181, SCRN1, C11orf91, PLLP, MAJIN, G0S2, DALRD3, STXBP2, PRDM14, TBXA2R, DGCR6, FOXE1, EDN3, MAP10, PCDHA7, BRSK2, FUOM, FLOT1, ITPRIP, SCRT2, PHAX, ADAM11, RGS10, VMO1, SRPX2, FBLL1, BATF2, ALDH5A1, ST14, CAMKV, CDHR1, FAM89B, SLC26A8, HOXA1, TPCN2, CALHM6, GNG4, TRIM67, PRR36, JAZF1, CFAP54, KCNS2, S1PR3, ZC3H12A, CACNA2D3, MMP9, GNA13, WIPF3, NEFM, LTB, MOXD1, CD34, EFNA2, CENPX, TBX20, GNG8, SERPINA12, PRSS50, SOD1, H1-0, NAAA, CHST12, B3GALNT1, DENND1C, LYST, STXBP5L, AGRP, C22orf15, BOLA3, DRGX, IER3, SHISA4, PEAK1, KRT15, CXCL16, GADL1, GLIS2, ALDOC, TP53I11, TMBIM6, EBF3, ENG, TAC1, GAREM1, XKR4, IFI30, GPC2, MACF1, ILDR1, LYN, SLC25A25, RNF175, FRMD5, DPYS, FXYD6-FXYD2, NFE2L3, RFESD, CLIC6, PROP1, CBX4, GRB10, RIPK3, IKZF3, COG2, REST, TM6SF1, PLK1, HAGHL, ANKRD13B, IL12RB2, DSG2, ITGB3BP, BHMT, UAP1L1, BIRC2, ODAD1, KDM2A, GUCY2D, C1QTNF3, F2RL2, CMTM3, TWIST2, CBLN3, SLC4A10, HOXD12, SLC4A11, ADAM15, ADGRL4, AOC2, CEP135, SDR42E1, MUC17, SLC6A4, EMP3, C16orf86, STK32B, NABP1, SERPINB6, STXBP3, AIG1, HR, GPR156, SVBP, GOLT1A, SLC44A1, CCDC134, KCNIP3, H4C9, IQSEC1, PRIMA1, EPOR, SPINT1, SLC26A4, SALL4, CD83, MALL, GPC1, FHIP1A, PCP4L1, NEIL1, RAMACL, COCH, PRTN3, IL17RB, CCR1, PRSS36, DES, CACNA1G, SLC15A3, SLC17A9, PGM1, ZCCHC14, ITGA9, DRD1, MFGE8, P4HA3, ERMAP, AFAP1L2, DUOX1, PROCA1, PRDM13, MMD, MNT, TNIP1, LPCAT2, H2BC11, CPXM1, GFI1, MATN4, CERS1, GPR143, SLC25A10, SLC22A17, ADAM32, CD93, ATP2B4, MYCL, ADNP2, IGFBP7, SOX1, PLEKHO2, DYNLT5, SDC3, NR4A1, JDP2, HLA-E, LRATD2, PHF12, ICAM1, TYMP, COL11A2, GDI2, MAP3K21, ST8SIA4, PRSS27, FBLN7, RBPJL, IGDCC4, GJA3, NTF4, MACC1, EIF4E3, ADAM8, SEMA7A, CCT3, RIOX1, SMIM43, OSBPL1A, MAD2L2, VAMP5, PRKCZ, SHISAL2A, ZMYND15, SEMA6A, USP6NL, ARRDC2, URB2, NEURL1B, SLC18A2, TLCD3A, P2RX7, FBXL4, NRROS, SHISA6, DMKN, GFPT2, PAX8, LDLRAD2, CASKIN1, NFAM1, SYNDIG1L, LRP5, NMD3, KLF14, MAPK4, AGMAT, SLC15A4, LRCH1, SAMD14, GCM2, PRDM1, GAS7, HEYL, PIGX, TNFRSF10C, HOXA7, SOX8, ECT2L, LYPD1, LRRC45, KL, GALNT10, CAPG, RASA3, PRDM6, ZNF233, C2orf72, NANS, POPDC3, FAM149A, PPP1R14A, MAN1B1, NCOA6, FAM78A, MYO5B, YPEL2, RASAL3, QDPR, INAFM1, HLA-G, RAC2, TCF15, SMIM20, TMPRSS12, COMT, KLHL42, C12orf56, SQLE, RASSF10, TRPC4, PLPP4, S100A10, MMP11, YBX2, NAPEPLD, NKAIN3, TMEM273, WT1, TXNRD2, EIF2D, PDE8B, CSNK1E, RHBG, JMJD6, DUOXA1, RHBDF1, DKK4, MAP3K10, FZD5, PHF11, TMEM98, SEL1L3, CARTPT, SLC6A5, ABRACL, GPRIN2, CRACDL, ALX1, CCDC136, CKLF-CMTM1, MKLN1, CCDC78, NANOS1, PCCB, ZFP42, SCAF4, MBD6, SLC45A4, CAMK2N2, HOXA11, DOCK3, L1TD1, GNPDA1, MT2A, GDF3, SLCO3A1, RPS15, SNX5, KHNYN, ITPRIPL2, GAL, OSR2, TCEA2, CYP1A1, SDC4, SLC35C1, GDF1, PSMA1, MAL, IL2RB, GLIS1, RORB, TAF5L, HAPLN4, CHRNA5, SPMIP5, BRF1, FOXA3, MCOLN3, GLRA1, TMEM71, ISL2, SEC14L4, TSPYL5, SLC12A1, C2CD2, LRRC32, SLC17A5, NFATC3, GYPC, THSD7A, PPP1R16B, CNTFR, RRAGD, CIMIP2C, THAP3, SPON1, REX1BD, CLDN7, FAM171A1, NDUFAF3, PITPNM3, TTYH2, PDZK1IP1, DAW1, PAX3, MAOB, SOX17, ALPK3, C1QL1, CCDC158, SLC38A4, NAIF1, DMBT1, HPS3, DUSP26, RAB31, HTR3B, PARVA, SHISA8, H2AC11, CHDH, GREB1L, HOXB8, BCL6B, CPNE5, AXIN2, TNS3, ATP1A3, MCRIP1, SHE, RYR2, MYBPC2, TDRD10, MTRR, COXFA4L2, GDF10, DMTN, POLD2, BNC1, BCR, CHST14, FAIM, CDKN1C, ERLIN2, STK32C, KIF3A, ZNF836, JARID2, GPR62, CBX7, C1QTNF12, KLK13, POLR3D, GPR27, MEGF11, TIPE1, MTA3, NEURL1, SH3RF3, PCDHGA4, CDKN1A, PRRG4, SHROOM2, MGME1, ECH1, CYP4F8, OLIG3, ENKD1, PIK3AP1, MLLT6, B3GNT7, RPL22, FAM167B, IRAK3, FAM169A, PDCD5, RACGAP1

Column: vdac084_suppl_supplementary_table_s4.xlsx-HypomethylatedProm_NF2wt_vs_D-ensembl
Caption: >91% of targets per sample had at least 80× coverage (Supplementary Tables 3 and **4**)  Click here for additional data file
Genes (177): UTP14A, PCDHB1, MAN1A1, FCER2, SLC7A2, ARAP2, NEBL, CRYGN, CATSPERZ, TNFRSF17, RTL8C, KIRREL3, IL18, LONRF3, KLHL15, SDSL, DMD, EPN3, ACTR3C, TRIML2, CFAP107, CBX1, CAND1, AFF1, PDE7A, RXFP4, LOC124902392, CAVIN2, LYRM9, SIRPB2, UBE2A, OR6B2, CNBD2, BMP4, PMEL, PAK1, LPIN3, AIFM1, CYSLTR1, ST6GALNAC1, ARMCX6, XIAP, G6PD, TMEM109, CYP24A1, SORT1, TIMM17B, DEFB1, GIMAP7, UPRT, KCTD4, WDR45, GARIN2, TSC22D3, MYL2, PSAPL1, TASOR2, TMEM164, SLC25A5, SNX11, FOXC2, KRTAP5-4, VPREB1, LRRC4, C19orf33, MMP7, APLN, MICOS10, PRR23C, SPIN2B, ENOX2, RP2, SMIM10L2B, LFNG, CADM1, MBTPS2, GJB6, SCGB1D2, TMC6, AQP10, PIP, TAC3, TIFAB, PTCHD1, PDHA1, SLC38A2, LRRTM3, HDAC6, F13A1, GREM2, LPAR5, FFAR1, CCDC9B, RBM47, IRX2, ARL11, MBOAT4, CEACAM5, TJP2, HHIPL2, RBP1, LUC7L, CEACAM7, POLR3GL, CHRNA2, RAB38, TBC1D25, ADRB1, MIB2, FOXO1, MTMR7, DLX6, ACAP1, MET, ANKRD33B, PQBP1, ME2, AMT, RPL39, TESPA1, CEP128, CABLES1, SATB2, GP1BB, ANKRD34A, CHST7, AOAH, SLC23A3, ERMP1, NCBP2L, RAB5B, WDR86, DUSP14, WWC3, HOXD4, MAMSTR, VWA5B1, IFI35, WNK3, LRRC61, DNAH6, HINFP, MMEL1, ELMO3, CLIC3, PTHLH, KRTAP5-9, LRRC8E, STAG2, ZEB2, LCN6, LRP1B, ITGA6, F2RL3, FLI1, TAF1, PDCD1, OPHN1, TMC8, SLC10A3, CRBN, HTT, SNRPN, PIGA, FBXL16, PCDHGB7, NOS3, TNFRSF6B, IL1A, ZG16B, KLHL30, DMRTA1, IRX3, OPCML, EDAR, RBPMS, CAPZB

Column: vdac084_suppl_supplementary_table_s4.xlsx-HypomethylatedProm_NF2wt_vs_D-gene
Caption: >91% of targets per sample had at least 80× coverage (Supplementary Tables 3 and **4**)  Click here for additional data file
Genes (176): F2RL3, ZG16B, RAB5B, PDHA1, TJP2, SMIM10L2B, FOXO1, PCDHGB7, AFF1, FOXC2, DUSP14, ME2, LRRTM3, HDAC6, SDSL, ARMCX6, VPREB1, CADM1, PDCD1, HHIPL2, LRP1B, CHST7, DNAH6, PDE7A, CCDC9B, FFAR1, OR6B2, NEBL, TRIML2, F13A1, ENOX2, SCGB1D2, LYRM9, LPAR5, AIFM1, UPRT, OPCML, BMP4, LRRC4, CYP24A1, SPIN2B, GIMAP7, XIAP, SLC10A3, SNRPN, KCTD4, CFAP107, HTT, CAPZB, RXFP4, CAND1, ANKRD34A, UBE2A, GJB6, ADRB1, IRX2, TNFRSF17, OPHN1, MMEL1, TMEM164, DLX6, GARIN2, WWC3, SLC23A3, ARAP2, PAK1, SLC38A2, CNBD2, NCBP2L, LFNG, ANKRD33B, LRRC8E, CEACAM5, NOS3, CEP128, ST6GALNAC1, FCER2, CBX1, LUC7L, TBC1D25, PQBP1, MBTPS2, TSC22D3, AOAH, MICOS10, ACAP1, PIP, AQP10, RP2, KRTAP5-9, WDR86, APLN, FBXL16, TMC8, CLIC3, MBOAT4, CRBN, IRX3, CABLES1, LONRF3, SLC25A5, GREM2, PRR23C, RBP1, MYL2, TASOR2, RBM47, TMEM109, TNFRSF6B, PSAPL1, TMC6, KRTAP5-4, CYSLTR1, CAVIN2, HINFP, LCN6, RPL39, STAG2, KLHL30, LPIN3, MMP7, SIRPB2, WNK3, ARL11, WDR45, G6PD, MIB2, SLC7A2, VWA5B1, IFI35, RBPMS, ELMO3, TIMM17B, CRYGN, SATB2, RAB38, CHRNA2, DMD, SNX11, KLHL15, DEFB1, PTHLH, PCDHB1, C19orf33, SORT1, PIGA, AMT, MTMR7, EPN3, TAF1, MAMSTR, GP1BB, ITGA6, CATSPERZ, IL18, TAC3, LRRC61, KIRREL3, EDAR, FLI1, CEACAM7, TESPA1, PMEL, DMRTA1, UTP14A, RTL8C, ZEB2, TIFAB, MAN1A1, ERMP1, POLR3GL, HOXD4, IL1A, ACTR3C, PTCHD1, MET
